Gene lists read by software from the paper's tables and supplementary files (Rummagene). Names were converted to human gene symbols, whatever the organism studied; row order is not kept.

Genes (49): AR, ESR1, ESR2, ESRRA, ESRRB, ESRRG, GRIN2B, HNF4A, HNF4G, IL13RA1, NR0B1, NR0B2, NR1D1, NR1D2, NR1H2, NR1H3, NR1H4, NR1I2, NR1I3, NR2C1, NR2C2, NR2E1, NR2F1, NR2F2, NR2F6, NR3C1, NR3C2, NR4A1, NR4A2, NR4A3, NR5A1, NR5A2, NR6A1, PGR, PPARA, PPARD, PPARG, RARA, RARB, RARG, RORA, RORB, RORC, RXRA, RXRB, RXRG, THRA, THRB, VDR
Column: v1.xml-Table_1-Nomenclature

Paper: PMC6659998
